Paper: PMC9373274
Gene lists read by software from the paper's tables and supplementary files (Rummagene). Names were converted to human gene symbols, whatever the organism studied; row order is not kept.

Column: 12967_2022_3565_MOESM5_ESM.xls-Immunophenotype-Unnamed_1
Caption: gene signatures of the immune molecular typing gene markers are listed in Additional file **5**  Additional file 5: Table S4. Five types of immunophenotypes and their corresponding gene signatures
Genes (148): ADORA2A, B2M, BTLA, BTNL2, CCL1, CCL11, CCL13, CCL14, CCL15, CCL16, CCL17, CCL18, CCL19, CCL2, CCL20, CCL21, CCL22, CCL23, CCL24, CCL25, CCL26, CCL27, CCL28, CCL3, CCL4, CCL5, CCL7, CCL8, CCR1, CCR10, CCR2, CCR3, CCR4, CCR5, CCR6, CCR7, CCR8, CCR9, CD160, CD244, CD27, CD274, CD276, CD28, CD40, CD40LG, CD48, CD70, CD80, CD86, CD96, CSF1R, CTLA4, CX3CL1, CX3CR1, CXCL1, CXCL10, CXCL11, CXCL12, CXCL13, CXCL14, CXCL16, CXCL17, CXCL2, CXCL3, CXCL5, CXCL6, CXCL8, CXCL9, CXCR1, CXCR2, CXCR3, CXCR4, CXCR5, CXCR6, ENTPD1, HAVCR2, HHLA2, HLA-A, HLA-B, HLA-C, HLA-DMA, HLA-DMB, HLA-DOA, HLA-DOB, HLA-DPA1, HLA-DPB1, HLA-DQA1, HLA-DQA2, HLA-DQB1, HLA-DRA, HLA-DRB1, HLA-E, HLA-F, HLA-G, ICOS, ICOSLG, IDO1, IL10, IL10RB, IL2RA, IL6, IL6R, KDR, KIR2DL1, KIR2DL3, KLRC1, KLRK1, LAG3, LGALS9, LTA, MICB, NECTIN2, NT5E, PDCD1, PDCD1LG2, PVR, RAET1E, STING1, TAP1, TAP2, TAPBP, TGFB1, TGFBR1, TIGIT, TMIGD2, TNFRSF13B, TNFRSF13C, TNFRSF14, TNFRSF17, TNFRSF18, TNFRSF25, TNFRSF4, TNFRSF8, TNFRSF9, TNFSF13, TNFSF13B, TNFSF14, TNFSF15, TNFSF18, TNFSF4, TNFSF9, ULBP1, VSIR, VTCN1, XCL1, XCL2, XCR1
